Source: Rummagene, which extracts columns of genes from supplementary tables. Genes are given as human symbols even where the study used another organism, and not in the table's order.

Genes (5): DCAF4 NAF1 PARP1 PRRC2A RTEL1
Column: pone.0277344.s002.docx-0-Original
Caption: TL. However, six SNPs were substituted to their proxies as they were palindromic [8] (**S2 Table**)  Information on SNPs and their selected proxies for the MR analysis.(DOCX)  Click here for additional data file

Paper: PMC9674175
